Paper: PMC9359734
Source: Rummagene, which extracts columns of genes from supplementary tables. Genes are given as human symbols even where the study used another organism, and not in the table's order.

Column: ccr-21-4203_supplementary_table_1_suppts1.docx-0-NET_ID
Caption: Click here for additional data file
Genes (33): ALG2 CCAR2 ERG28 ERGIC1 ERLIN2 INTS1 KDM3B LEMD2 MOSPD3 NAT10 NOC2L NOC4L OTULINL RBM25 RBM47 RMP64 SCAI SCARA5 SLC25A22 SLC39A14 SMPD4 STING1 TKFC TM7SF2 TMEM120A TMEM14C TMEM209 TYSND1 URB2 WDR33 WDR43 WDR75 ZMIZ2
